Paper: PMC2743191
Gene lists read by software from the paper's tables and supplementary files (Rummagene). Names were converted to human gene symbols, whatever the organism studied; row order is not kept.

Column: pone.0007155.s005.xls-Sheet1-Unnamed_1
Caption: the drug. Supplementary Table 5 lists the transcription factors. As can be seen in **Table S5**  Transcription factors differentially expressed in NSC with and without amiodarone treatment(0.03 MB XLS)  Click here for additional data file
Genes (82): AFF1 ARID3A ASCL2 ATF6B DDIT3 DLX1 DLX2 E2F2 E2F7 E2F8 EGR1 EGR2 ELF4 ELF5 ELK3 ELK4 EN1 ERG ETS1 ETV1 ETV4 FLI1 FOS FOSB FOXA2 FOXC1 FOXD1 FOXF2 FOXL2 FOXM1 GATA2 GLI2 HCLS1 HEY2 HIRA HMGB2 HOXA13 HOXA2 HOXB1 HOXB2 HOXB3 HOXB4 HOXB5 HOXD3 IRF1 KLF10 L3MBTL1 LHX8 MEF2C MEOX1 MSX2 MYEF2 NFATC3 NFATC4 NFKB2 NR1D2 NR2C2 NR4A2 NRK PAX8 PBX2 PRDM1 PRRX2 RELB RUNX1 SALL1 SIX4 STAT6 TAF13 TAF5L TBX2 TEAD3 TEAD4 TEF TGIF1 THRB TP53 ZNF197 ZNF274 ZNF367 ZNF85 ZSCAN29
